Paper: PMC10928584 (part 2 of 2)
Source: Rummagene, which extracts columns of genes from supplementary tables. Genes are given as human symbols even where the study used another organism, and not in the table's order.

Column: ACEL-23-e14066-s003.xlsx-d_NA-GBM_1_and_AD_vs_Control-d_DEGs_NA-GBM_Near_1_and_AD_vs_Unaffected_control
Genes (1585): UQCRQ, MCOLN3, SFT2D2, COX5B, MT1X, ACTG1, LGI4, KANSL1L, PLOD2, GSG1, TUBA1C, BMPER, NFU1, KIAA0040, SLC12A5, OAT, ACO2, TMEM208, CCDC117, TRIB2, MRPS23, AHNAK, DDIT4, STOML2, HMGCS1, AGTRAP, GPAA1, SELL, PANK4, PFDN1, FHL2, IL4R, APOL1, ZNF480, NEXN, SOCS7, SYNPR, IFITM3, FTSJ3, CLK2, TMEM63B, HRCT1, PCMT1, TMEM271, NAT14, ATP11A, PTCD2, TRIM13, TMEM256, CAPS, TBCB, ACTL6A, FLRT1, ZNF423, PHF24, REX1BD, CALCOCO2, TMSB4X, SMAD1, DDOST, MAML2, NDUFS5, SVOP, DSCAM, CTXN1, TM6SF1, NXN, POLR2F, FIBP, PYCR2, SFSWAP, RAB3C, KLF15, MRPL21, TUBB2A, PRRT2, PLP2, SH2D6, NFKBIA, CBX7, DLG4, POLR2K, TUBB3, IL17RB, FAM219A, EEF1B2, ZNF141, NID1, FAM216A, ABCB7, HDAC9, TGFB2, HOXC10, SEC61A2, TIMELESS, AMPD3, NBPF12, KIF12, S100PBP, SESN1, GHITM, PCP4, MCRS1, MPPED1, OPN3, CD93, GARIN1A, TOPAZ1, TNFRSF10D, CERS6, CNTRL, COL8A1, NFE2L2, MRPL30, ARL4C, TBL1X, HDDC3, RCOR2, TLR2, MYL6B, OAZ1, ZBTB1, H2AZ1, STK17B, RPGR, JAKMIP3, CHP1, CDK2, RREB1, ITPA, ARF3, STOM, EBP, S100A8, IL1R1, CCKBR, NECAP1, LTAP1, TMEM8B, TMEM14C, ASAH2B, KCNV1, MRPL20, CCND2, DCTPP1, CD177, KLHL12, PSMA5, PIH1D1, DUSP7, CYC1, ACAT2, HACD4, DMWD, NDEL1, SASH1, ZNF217, COX4I1, STUM, ACSS3, PPP2R1A, ATP2C2, GPR85, NYAP1, C2CD2, SPINK8, IKBKB, MICOS13, SMARCC1, RASGRF1, IGF1R, SRPRB, WWTR1, DHPS, MZT2B, APOD, SAMHD1, RFX4, RESF1, EIF3K, CCDC57, DYNLT2B, C6orf118, SYP, IKZF2, SELENOT, ZNF680, TMEM230, EMILIN2, VSIG4, PTTG1IP, HIC1, GCNT4, CALM2, LIN7B, ATP6V1B2, NDFIP2, CALM3, POLDIP2, TMED5, TTC28, ADTRP, MORF4L1, ANGPT2, TMEM14A, RAB1A, TLN1, TBX6, SMAD5, PEF1, KCNAB1, C3AR1, RPS19BP1, PID1, COX7C, SWAP70, ARHGEF26, MYO1F, STC1, TRAPPC4, DHRS11, ATOSA, ALKAL2, COXFA4, PRMT6, UBE2N, THEM6, CNTLN, MRPL45, STON2, SRD5A1, BEND7, NDUFB11, S1PR3, ACSF2, CDH13, TNFRSF1B, CLCN6, MLLT11, KLHL6, CMTM6, PABPC1L2A, NEB, VSIR, FABP4, GCDH, MNS1, TUBGCP5, PCSK1, EPOP, MXI1, HCCS, BTG1, NREP, ANXA1, SLC7A2, ECHDC2, PTBP1, DPP10, COPS7A, HIVEP2, ITPRIP, SLCO4A1, ACP2, NNAT, TTC9B, ABRACL, GLRX2, CBX6, ATL3, NPPA, ADH1B, ACLY, PPP1R3F, ATP5F1D, NRN1, TOM1L2, TRIP10, MRPL1, ZNF808, UBXN2A, FRMPD2, FBXL16, ATP8A1, TM2D1, TSTD1, FITM2, SULT4A1, HINT1, GXYLT1, SIX4, WNT10B, ARPP19, ACP1, ANKZF1, GSTA4, TMEM258, MCAT, GNRH1, SNX31, FBXL13, COX7A2, ERCC3, CDKN2AIP, BCL11B, GABARAPL2, GPNMB, DNAL4, ALDOA, OLA1, GOT1, NUP214, CASZ1, TDRD6, RAB28, S100A9, DDR2, EPCIP, FAM13A, ZNF34, TMEM14B, ZCCHC8, RPS7, SLC25A5, BCO2, MRPL3, HVCN1, SP110, ATP5IF1, SOAT1, CX3CL1, SAMM50, EZR, SLC25A22, GTF2IRD1, CFLAR, HSPB1, TNFRSF11B, GOLGA6L9, SLC26A2, VXN, RIMKLA, OTUB1, F5, TAF8, OFD1, EID1, YAP1, CHN1, SZT2, SHISA4, CLU, ATP5F1A, MMRN1, TULP3, DCTN6, CHI3L1, DDN, C1QBP, FEZ1, SLC29A1, SOX2, PRPF3, AGAP4, CPNE6, ANXA2, PTAR1, AP1M1, SLC30A9, ANKRD55, TUBG1, NMU, PAXBP1, TLNRD1, TM7SF2, MTCL2, KRT222, SEZ6L2, BAZ2B, SPAG7, ANXA5, NDFIP1, GRM3, SLC2A4, ITPKB, CYRIA, RC3H1, CHCHD2, SH2D5, ARPP21, TUT4, MED13L, KAT14, PIP4K2C, SCAMP5, SNCA, NPY, GNG4, NRM, COA1, CNIH3, NDUFB9, ERBIN, RGS4, SLC43A1, APEX1, LTF, USP3, RPL10A, HDGFL2, KCNE4, SLC30A3, SP100, PPP1R12C, VSNL1, TRIM37, CLEC2L, ARF4, GLT1D1, KIF9, PCDHGB6, MOB4, TMEM59L, SPINT2, CHCHD3, PALLD, APOL6, HILPDA, CRH, FREM3, NAA20, WNT7A, KLHDC3, LYN, FLNA, SPRN, TMEM170A, GPR82, C3orf80, NAP1L3, IMP3, STARD8, CLDN12, GAP43, SNRPF, MEF2D, TSHZ1, FAM131A, KDM8, LRP10, PCP4L1, PLEKHA7, CRMP1, CGREF1, FCGBP, OSCP1, PINK1, FAM227A, SNU13, PCDHGA10, OXLD1, SPPL2A, TIMM17A, KDSR, BKGD, RGS5, ETV5, ACOT7, MMP14, SNRNP48, ARPC5L, PLXDC2, CD58, TBC1D20, PPP2CA, SASS6, ODR4, RTN4, FMNL3, MKNK2, PGK1, ANKRD22, ADAMTSL1, VAMP2, SMYD2, DHDDS, EMX2, RPH3A, UQCRFS1, SMIM43, CDADC1, DIO2, DCTN2, ATP6V0B, DDX25, BCL9L, C1QB, RTN4R, FCGR3B, AKR1A1, DDT, COX6B1, TRMT112, ITGB8, ANO6, SNX25, TNIP3, NDUFV1, PSMD8, CMAS, BLOC1S2, NCF2, NDUFB6, FGFRL1, CAPZA2, CACNA2D4, ITPRID2, SEC61G, CEP95, ARHGAP42, TPI1, ARHGEF9, TTBK1, GOSR2, TMCC2, PHF3, HSD11B1L, PPP2R2C, FGF2, SCOC, ZNF75D, NKIRAS1, SLC9A6, NPHP3, URM1, RBL1, CELF3, CYRIB, MGAT4B, GPM6A, TCF7L2, DGKG, PDK4, GADD45B, ATP5MJ, ARF1, PNMA8C, GJA1, PRPS1, CLPTM1L, FAM184B, ALKBH7, ITPR2, TXNIP, BAZ2A, FABP1, HYDIN, ELFN2, UBE2E3, DGKH, HRAS, AP3S1, TMEM121, PPFIA2, PRPH2, PSMD14, CTSZ, S100A12, PREPL, DCTN3, SKIC2, NAP1L2, EMD, KCNIP4, ZFP36, CHCHD10, IQGAP1, AGFG2, BMPR1B, TGFBR1, AK5, KLC4, EIF4E, EEF1A2, STRN, SMIM10L2A, RORA, NME1, MAFA, RPS21, TECTA, ARHGAP31, TBC1D32, INSIG1, TSPOAP1, TAF9, ITPRIPL2, FKBP5, OXTR, MRPS9, ZFP36L1, CERS5, CEND1, HDAC7, MOAP1, RSKR, GABRD, CP, FANCC, NDUFB8, DNAH11, IL1R2, CEBPD, ATP5PF, ARL5A, TGFB1, NDUFAB1, CDC42, PRKX, EEF1E1, TUBA8, ATXN2L, NPTN, BORCS8, ZNF652, PRPF38B, CKS1B, LFNG, FXYD3, PLEKHB2, RASSF8, ALDH1L1, MAP3K3, APBB3, KAT5, LCP1, OXCT1, CCK, LILRB3, ZBED8, LRIG1, MAGEH1, ANGPTL4, ADAM12, MT1M, ST6GALNAC6, SSR4, PBX4, SMAD4, GRIN3A, HNRNPA1L3, UBE2T, ITGA5, CYP26B1, FKBP14, ATP6V0D1, SERPINA5, STK32C, COPS4, ELOVL7, LTB4R, AEBP1, LZTS1, RHEBL1, LGALS1, DENND4C, GPATCH8, MOB1B, TOMM40, ZCCHC12, IDH3B, PCDHGA6, GRM8, NKAP, BCL6, MRPS18C, TUBG2, LANCL1, ELOC, B9D1, LDHA, IFITM2, VWF, KIF19, ARL4D, IL18R1, LRP2BP, ZRSR2, CEP170B, TOR4A, IL10RA, PRDX3, TMEM250, UQCC5, MRPL15, ACKR1, CYP26A1, PDLIM4, FBXO9, SLC39A10, AMN1, HPCAL1, NLRC4, RAB11A, TUBA1B, MED24, SYTL4, AP1AR, YBX3, PPP1R13L, SCX, RPS29, CAMK1, KCNS3, GET3, MRPL22, GPCPD1, HMGB1, MROH6, BTBD6, CCNY, NDUFS2, SH2D4A, PPIC, FBXL2, NALCN, VIM, GAL3ST3, FGF13, SPON2, PTPN18, SERPING1, ATF7, RRAGA, GIGYF1, RNF5, CALCOCO1, FARSA, COX18, ATP5F1C, NACC2, MAL2, PLIN5, FAM162A, FBN1, EIF5A, IGFBP5, MS4A14, COPS3, KATNB1, PBXIP1, ATP10D, VGF, VCL, CBARP, VAT1L, ANXA6, RFC3, SPCS1, ADRA2A, NFKB1, SLC11A1, PF4, LIFR, NRARP, XRN1, ZBTB16, NIT2, ARID5B, STXBP4, MAPK9, DCAF11, NCALD, CD44, INTS3, SIX1, ANTXR2, BEX3, VMA22, ATP5F1B, PLAC8, TSPAN3, FAM216B, FH, RTCB, CMKLR1, MUC1, PRKD3, AQP4, STMN3, KMT2C, ATP6AP1, LILRB1, NENF, PHEX, HPRT1, TRIO, MAS1, SOX7, LCOR, PLEC, VOPP1, RNF213, SDHAF4, SUGCT, ZNF660, ITFG1, MT1E, ZNF804B, LHFPL2, CRHBP, CRYBG3, CEP70, ANAPC16, CDCP1, GNAI1, GMPR2, COL27A1, AAMP, CORT, ZBTB33, FAM241B, WSB2, HMOX1, C5AR1, YWHAQ, SLC1A6, PECAM1, NEUROD6, MCHR1, KRAS, PARVG, SLA2, C9orf153, DIRAS2, CFB, REST, BDH1, MICAL3, DUSP4, DOK6, PAPSS2, TNS1, DTX3, TFEB, CNTN1, TAC1, GLCE, GNG7, MRFAP1, C11orf87, MAGEF1, PCYOX1L, PIANP, ZNF621, GPR61, SGTB, MDH2, SLC32A1, RBPMS, F8, ABHD17A, PGRMC1, FCGR3A, UQCRC2, BAZ1A, CHST3, EIF4A2, TMEM141, LGALS3, FGR, SYT5, TRIM4, ATP5MC3, ABHD15, PPIH, OCIAD2, MERTK, LSM4, RFK, PENK, SLC44A3, DOK3, COX17, ZCCHC4, FXR2, PSMD13, PLXNB1, PPEF1, MYPOP, CEBPZOS, HIF3A, CHL1, RPS26, SAE1, TRPC3, PPP2R2B, ATXN7, TNFRSF1A, TLCD2, SORBS1, ROGDI, TUSC3, DEPP1, ACTR10, RNF14, CCDC66, HEBP2, GKAP1, TM2D2, EID2, ZFC3H1, ATP5PO, PLEKHA4, DHCR24, RSL24D1, RGP1, CSE1L, DSE, GGCT, ATP5MK, RHOBTB3, ATP11C, TAGLN2, CHSY1, SLC1A5, MTSS2, NBPF14, LRRC20, PPP1R2, DERL3, NBPF9, EP300, LTBP3, CACNG3, POLR3K, EMC9, GUCY2D, TDRKH, CD68, DRD5, LRRC75A, PCDHA3, TMEM47, MSI2, DGCR6L, TMEM130, CFL1, CLTC, NIPSNAP1, ZFHX3, NEDD1, HMGCR, PGP, SORCS3, UBE2D2, IFT27, PLXND1, GPC4, PGAP6, ANXA7, NQO1, ZSWIM6, CDK5R1, EIPR1, CAPNS1, CCDC184, FCHSD1, PITPNB, RAB11FIP5, NGEF, CASP6, ATP6V1E1, KCNF1, GAREM1, GAS6, ARID3A, RELA, TANC1, CLHC1, H2BC5, RNF144B, MS4A6A, FGF11, DACH2, METTL17, PAFAH1B1, GDF15, HMCES, TAOK2, ACTMAP, CSKMT, NLRC5, TUSC2, ITGB4, PATJ, FNDC3A, UQCRC1, ATXN10, CAP2, BCL3, ZNF430, POLR2I, RPL10, SLC16A9, PSMG3, TTYH3, FBXW7, SERPINB6, DPP9, SST, TMEM177, BBX, NUDT16L1, RAB13, MLXIP, BHLHE41, CRYM, RAB5B, OCIAD1, COX5A, AZIN2, UCHL3, PAX6, LYSMD2, TCEAL5, FDX2, TRUB1, ACVR2B, RAD54L2, CHID1, PFKM, TMEM179, HSPB3, RTN1, AGAP2, ENC1, MAP3K20, SNAP91, NDRG3, CDKN2B, NOTCH2, RUVBL2, SYNGR1, IFI27L1, GET1, OSTN, MAB21L1, FAM114A1, TOB2, SLC33A2, SMC5, BEX5, ENO2, DUSP6, ULK3, PLSCR1, ADAM11, PITHD1, CHST9, PAK1, MOV10, PIWIL2, TRAPPC9, BEX2, BMPR1A, SEH1L, ARHGAP20, LIPT1, TMEM161A, H6PD, GPSM3, SPRYD3, GPR4, RAB27A, LEPROT, CCDC88B, LYRM9, FEN1, MACO1, DTNA, ARID5A, RNF126, BEX1, TSNAX, NSG2, IL6ST, CDKN1A, SRGAP1, NDUFC2, MAGED1, LCA5, PCK1, MT2A, SH3PXD2B, SPINK2, GADD45G, LINGO1, KCNIP3, ZNF575, TIMM10, SBNO2, SNRPB2, RAB29, EPHX1, VIP, ATP6V0E2, AGA, MAMDC4, GNA13, RIPOR3, SMAD9, TUBB6, EI24, PHKG1, TASP1, MT1F, RHOC, ROBO2, ATP5MC1, GSKIP, FSTL5, PHIP, BRK1, SLIT1, LRTM2, CREB3L2, TRAPPC2L, GNG2, CHCHD6, CCDC18, IFI16, GGH, RNF44, HABP4, VASN, GPR176, TFCP2L1, ORC5, SPCS3, NDRG4, COX6C, NEDD4, COL4A1, C12orf76, CASD1, RABGGTA, ADGRE2, MSR1, KLF16, ADCYAP1, CHMP1A, MS4A7, ZNF557, RAB30, AUTS2, SLC7A7, LASP1, CLDN5, EIF4G2, RBM41, C2CD4C, LRRC32, TMPRSS3, ZNF500, RALB, SRF, SGK1, FLCN, RIT1, UPF1, SDHA, SERPINB1, ROCK1, CYP4V2, MAP3K8, POMP, ZNF385D, TCAF2, IFI35, GAD1, FEM1C, TCEAL7, FOXN3, TBC1D9, GSS, AKAP8L, LHFPL4, PLTP, ZWILCH, VSIG10, TMEM129, CDKN2D, FERRY3, TCEA3, CENPW, TAS2R3, SAYSD1, MGST3, SP1, DNAJC8, MMD, RNASE6, COQ5, GLIS3, CNIH2, SACK1H, MTLN, TCP11L2, GFRA2, COX8A, PARD3, DNAJB4, BAG3, RPRM, ITGA10, NR1D1, NBPF8, ZBTB20, GNMT, PLPP5, ADAMTS9, TRPS1, TAS2R4, PTPRN2, FSTL1, EXTL1, PRORP, DTX3L, DOCK8, SLC5A3, DDX56, PALD1, IRAK1BP1, MZF1, NDUFA2, MTX2, MT1G, FARSB, STMN1, SLC1A3, MCM5, REEP2, RPRML, PYGL, FAM107A, DYNC2I1, NDUFA7, ZNF160, CFAP70, ATP6V1G2, MAFF, ID4, NUDT15, TRAF3, TADA1, HAGH, CFH, CENPC, ACTR1B, SLC25A26, ZNF226, NAA16, UBE2V2, AHCYL2, ATP5MG, ACOT8, CHMP2A, RELL1, ZBED6, SLC25A44, MICALL2, ABCA1, TMEM121B, CDK5, ADSS2, TIMP1, SRGN, DLD, ETV1, CCDC180, PTPN5, JAKMIP1, TUBA1A, UQCC4, AIG1, CALD1, NPM3, FOXO1, MAVS, RAN, TPP1, MICOS10, ZDHHC8, GOLT1B, IL17RA, ANTKMT, ZNF417, RWDD2B, AGO3, SYT1, NDUFB7, POU3F1, CD163, EFR3B, ABR, ITGA3, PEX11B, STMN2, ZNF587, CASP4, BCL2A1, TUBB, CSPG5, SLC14A1, PI4KA, SQOR, C1R, TNFRSF10A, HS6ST2, ATOH8, PPP3CB, BTBD1, RPL39, FAM167B, TSEN15, TTPAL, PDCD6, TM2D3, STX1A, CNOT6L, HDAC1, CEBPB, SLC35A2, NFS1, ZNF395, HSPB7, TMEM65, C1QTNF4, TMX4, ELF1, IL33R, GBP2, PNISR, PDE6D, H1-2, IRX3, AP3M2, NDUFA3, SNAP25, CCDC144A, RPS27L, RMI2, NCBP2AS2, NDUFAF1, JAZF1, VBP1, LCP2, MKLN1, RERGL, COX7B, TAGLN3, SLC30A1, ZNRF1, ASIC2, MCF2L2, C17orf67, NUPR1, EXOSC3, CFAP53, LRRC40, KCNS2, GRAMD1C, POGK, H2AC6, INSM1, CSF3R, DDX60L, C15orf61, IRAK3, PPP1R14C, PLA1A, UNG, ADO, NDUFS4, ITGA1, UBR5, ACTB, LY6E, POLE, NDUFS3, NAP1L5, LARP4, CUL9, FAHD2B, PRKACA, GOLGA4, TMEM267, CAPN2, GRHPR, S100A10, KCTD17, ZC3H12C, ATP6V1D, MELTF, NELL1, ISOC1, RFLNB, CNN2, GLOD4, ZBTB7C, SMIM10L2B, N4BP2, TGM2, GMNN, TAC3, NDUFA6, MCRIP1, MGA, ARPC3, S100A11, USP19, ARL8A, DNAJC3, NDUFB2, SAC3D1, DPF2, MPC2, CHMP5, NDUFB1, NEDD8, TUBA4A, GABPA, LASP1NB, VWA5B2, KGD4, EPB41, RALGAPA2, NOP10, MRPL54, KCTD8, CHST11, CCDC175, PRKAR1A, AARD, TOLLIP, SUB1, CHGB, LRRC69, CNN3, AP1G2, HMGCLL1, C12orf57, STAT3, KPNA2, ZNHIT3, TGFBR3, PTPN13, THOC7, NDUFA5, SELENOH, SNORC, ATAT1, PET100, KRI1, ZNF257, NSF, DNHD1, DGKQ, NDUFB5, CTSS, PPM1K, SENP3, CYP20A1, CLEC4E, ARHGAP28, EGFR, RBM33, TMEM70, PDLIM1, CCNT1, VARS2, TSR3, ABCD4, SLC22A14, ANKRD34A, KCNIP1, PRMT8, SV2B, LPP, NFIC, METTL26, TNFRSF25, PA2G4, C2CD2L, ITGAV, ATN1, PDHA1, PPIA, ATAD2B, ZNF365, PSMB5, KHNYN, RNF217, TENM4, ZMYND8, NPTXR, PLD3, TRAP1, PLSCR4, MACIR, CHD7, THYN1, PFN2, SH3GLB2, SHISAL1, NDUFA1, SYNGR3, PKD1, ZNF384, NDUFAF8, ARPC1A, COL9A3, CPEB4, MZT1, IGF2BP3, SAFB2, SLC39A12, RASL11B, PARP9, RANBP3L, EOLA2, NICN1, SRCIN1, C17orf75, PRDX5, MUC20, CDK5R2, PCGF3, RAVER2, CPNE9, RHOQ, NUDT10, TM7SF3, ARHGEF40, B4GALT6, ALOX15B, NDUFAF4, POMC, MAP2K1, ALKBH6, SKI, SMPD1, TMEM158, TXNL4A, SOX9, SYN2, PPDPF, IDI1, ANKRD39, TMOD3, RAB2A, ARHGAP17, SYNE2, NUDT21, B4GALT2, ABHD14A, PPBP, ATL1, FXYD1, NSG1, WASF2, ST6GAL2, ZMYM5, CASP8, RBM48, PSMA1, PLIN2, MEAF6, RAD52, RASSF4, NT5C2, KANK2, MYBPH, RRP7A

Column: ACEL-23-e14066-s003.xlsx-e_NA-GBM_Near_1_vs_AD-e_DEGs_NA-GBM_Near_1_vs_AD
Genes (49): SLC13A4, ZIC2, OGN, ANXA3, OMD, DPYSL5, IFI6, GRAMD1C, ATF3, KLF2, SLC22A3, SPOCD1, FOXC2, GLI1, THSD4, HSP90B1, PAQR5, TDRD15, HIF3A, HSP90AA1, DDIT3, DSP, SLN, GJB6, EGR1, NET1, CHI3L1, NPTX2, ACADL, RAB39A, ZIC1, SESN2, ISG15, TUBB4A, HAP1, IL17D, IGF2, DCN, DSC3, CHORDC1, HSPH1, FOSB, AHNAK, ACBD7, HS3ST2, KCNJ13, PLA2G4C, DNAJB1, SFN

Column: ACEL-23-e14066-s003.xlsx-f_Overlap_NA-GBM_1_and_AD-f_DEGs_Overlap_between_NA-GBM_Near_1_vs_Control_and_AD_vs_Control
Genes (527): COX5B, NSF, NEDD8, DDX56, GPR4, UQCRQ, VGF, ZNRF1, PLP2, RTN4R, COX6B1, FGR, SAMHD1, MERTK, NELL1, CP, HMGB1, MAPK9, TAC1, B4GALT6, VSIG10, SLC11A1, NRN1, MT1M, TRUB1, MELTF, IFITM3, MAB21L1, RBM41, TRAPPC2L, CRH, PECAM1, PENK, REST, CACNG3, TRIP10, S100A9, TAF8, NKIRAS1, STUM, MMRN1, DEPP1, CDC42, KMT2C, PPP2R2C, RAN, CALM2, BAZ2A, CNTLN, NDFIP1, EP300, TPI1, ATXN7, FKBP5, TSTD1, PIANP, CDKN2D, SULT4A1, ZC3H12C, HCCS, MPPED1, ENC1, LHFPL2, PDCD6, TRAF3, CASZ1, SNORC, RRAGA, TUSC3, CMKLR1, ANKZF1, NDUFS4, ZNF575, TNS1, CHMP5, POLR2K, RPS27L, SLC44A3, SOX2, NDUFB2, PGK1, ATP5MK, CFL1, SWAP70, TUBA4A, SUB1, PCP4, TMEM230, COX6C, MAGEF1, RAB2A, LPP, NSG1, PPP1R12C, ATP6V1B2, KIAA0040, CLEC2L, ATP5MC3, FAM241B, S1PR3, IL18R1, DENND4C, SPCS1, COX5A, ATP5PO, PPP3CB, FAM162A, HPRT1, PID1, ADAMTS9, ATP6V1E1, VWF, AGO3, ATP6V1G2, ACOT7, GCNT4, NFKBIA, ACO2, CYP26B1, TADA1, ZNF395, ZBTB1, NUPR1, FARSB, SCOC, PRPF38B, CUL9, SLC30A9, SRD5A1, LIFR, SLC25A5, NDUFB5, SVOP, CHCHD6, RTN1, GPNMB, CRYM, COPS7A, MCHR1, TMPRSS3, ATP5F1B, MICOS10, PTTG1IP, SPAG7, ACP1, IDI1, CD68, OAZ1, SLC7A2, FAM131A, KLF16, EPB41, SLC1A3, RAB1A, PPP2CA, AKR1A1, STARD8, TIMP1, SPCS3, BRK1, POLE, MAP3K20, SYP, TCEAL5, MMD, LTBP3, NDUFB11, DLG4, ADSS2, MKLN1, MT1E, PPIC, BMPR1A, ATP5MG, ZNF385D, TIMM10, ANTKMT, COX4I1, HYDIN, DDT, CMTM6, FCGR3B, HSPB3, PSMG3, ATP8A1, PLPP5, PRMT8, TOM1L2, ITPRIPL2, ZNF680, NGEF, AP1AR, VSIG4, SAE1, TM6SF1, ATP6AP1, RAB30, ROGDI, ZSWIM6, BEND7, PAK1, CALM3, MOB1B, C3orf80, ATP5MC1, MRPS9, PHF3, SNCA, ZNF652, EGFR, SLC35A2, C1R, IKZF2, ABRACL, THOC7, EIF3K, N4BP2, ECHDC2, KLHL12, CEBPB, OCIAD1, ACTR10, PRKX, EFR3B, SLC14A1, CLHC1, TOMM40, FAM114A1, UQCRC2, ITPA, TOB2, NDUFA1, SLC30A3, TCEA3, APBB3, ACTG1, RAD54L2, SNRNP48, KCNE4, PTAR1, PTPN13, SLC32A1, CLTC, PRKACA, MSI2, PHIP, ATP11C, ACKR1, ANO6, PITPNB, NDUFV1, PATJ, CX3CL1, TBX6, OCIAD2, GPATCH8, RNF14, CHP1, PLIN5, LCP2, RFK, RERGL, TBL1X, CALCOCO1, ARHGAP28, CD163, CHCHD2, CAPNS1, PPP2R1A, DIRAS2, SMYD2, C5AR1, TRAP1, ZNF804B, HMCES, PRPF3, ATN1, NDUFB7, CAPN2, MAML2, RASL11B, ARL8A, TM7SF2, UPF1, DDIT4, CELF3, CLDN12, MCOLN3, TFCP2L1, MEF2D, MLXIP, ARHGAP42, TLR2, ATOH8, CYRIA, SMIM10L2A, POMP, FBXO9, B4GALT2, ACSS3, ARHGAP17, RASSF4, TUBA1B, DMWD, EXTL1, ARL5A, DCAF11, RC3H1, TUBG2, ROPN1L, UBE2E3, KCNF1, NDUFB1, TUBB6, C12orf57, SRF, AMN1, ZBTB16, CCDC175, GHITM, PALLD, PFN2, COX8A, NDFIP2, MYL6B, TCEAL7, MT1X, ADH1B, ZBTB20, MAP3K3, CENPC, LANCL1, LILRB3, LZTS1, RNF144B, COX7B, MRPL20, ITFG1, YAP1, STK17B, ROBO2, VMA22, CALD1, AZIN2, MAGED1, RHEBL1, NDUFB8, EMILIN2, KRAS, UNG, ERBIN, TUBB2A, SRCIN1, TUSC2, RHOQ, MORF4L1, DUSP6, CMAS, IL33R, TM2D3, ZNF557, CHMP2A, SKI, LRP10, DSE, TDRD6, ARPC5L, HRCT1, BCL6, ASIC2, TGFB2, HMGCS1, H2BC5, ATP6V0D1, MICOS13, ATXN10, TOLLIP, PSMB5, CCNY, DCTN3, STOM, PPM1K, PLEKHB2, TMEM258, TMEM14A, SPINT2, BMPR1B, NOTCH2, COX7A2, FAM216A, PPP2R2B, KCNS3, TSR3, ACLY, HEBP2, AP3S1, UBE2D2, ITGA5, STMN1, NDUFA3, SMIM10L2B, PDK4, MT1F, DLD, SMIM43, ETV5, NBPF9, MOB4, JAKMIP1, BTG1, PI4KA, ZFHX3, LIN7B, PTCD2, MRPL54, GPR176, IL17RB, SYTL4, TAS2R4, RFLNB, PET100, GNMT, HINT1, ALDH1L1, NDRG4, CASP6, C1QTNF4, PRKAR1A, CYRIB, SH2D5, ATP6V1D, UBE2N, PYGL, CEBPD, OXTR, NR1D1, F5, COL27A1, DCTN2, PAFAH1B1, HIF3A, IL4R, ATP6V0E2, RAB11A, IGFBP5, FGF2, RPL10A, NDUFS5, NSG2, SMAD5, CGREF1, CCDC184, CDK5R2, SST, LGI4, BEX5, CHD7, NDUFB9, KRI1, GLIS3, ACTR1B, MKNK2, COXFA4, MT2A, ATAT1, CPEB4, MGST3, COPS3, NPM3, SLC25A22, SLCO4A1, PFKM, CCND2, ARF1, MAL2, ADAM11, TTC28, NEUROD6, RPGR, NDEL1, SLC26A2, RTN4, PLD3, SLC9A6, LHFPL4, NPTXR, BEX3, NDUFAB1, GRHPR, ATP6V0B, CRMP1, OPN3, ATP5PF, TUBB, SMAD4, ACVR2B, TMEM121, SNRPF, SAFB2, SLC25A26, LCA5, AIG1, SYNGR1, SOX9, GNG4, SACK1H, EMD, TMEM59L, YBX3, TCF7L2, NREP, CNIH2, PPP1R14C, CNOT6L, PPIH, NDRG3, FCGBP, VWA5B2, MTX2, TMOD3, NRARP, IFITM2, HIVEP2, HABP4, TNFRSF1A, COL9A3, MRFAP1
